Paper: PMC6950398
Gene lists read by software from the paper's tables and supplementary files (Rummagene). Names were converted to human gene symbols, whatever the organism studied; row order is not kept.

Column: nutrients-11-03033-s001.docx-0-Abbreviation
Caption: Click here for additional data file
Genes (145): ACE2, ADAMTS13, ADM, AGRP, ALCAM, AMBP, ANGPT1, ANPEP, AXL, AZU1, BOC, CA5A, CASP3, CCL15, CCL16, CCL17, CCL2, CCL24, CCL3, CD163, CD4, CD40LG, CD84, CD93, CDH5, CEACAM8, CHI3L1, CHIT1, CNTN1, COL1A1, CPA1, CPB1, CSTB, CTRC, CTSD, CTSL, CTSZ, CXCL1, CXCL16, DCN, DECR1, DLK1, EGFR, EPHB4, FABP2, FABP4, FAS, GDF15, GLO1, GP6, GRN, HAO1, HAVCR1, HMOX1, HSPG2, ICAM2, IDUA, IGFBP1, IGFBP7, IKBKG, IL16, IL17D, IL17RA, IL18, IL1R1, IL1R2, IL1RN, IL27, IL36R, IL4R, IL6, IL6R, ITGB1BP2, ITGB2, KITLG, KLK6, LEP, LPL, LTBR, MARCO, MB, MEPE, MERTK, MMP12, MMP2, MMP3, MMP7, MMP9, MPO, NPPB, PAPPA, PARP1, PCSK9, PDCD1LG2, PECAM1, PGF, PGLYRP1, PI3, PLAUR, PON3, PRELP, PRSS27, PRSS8, PRTN3, PTX3, RARRES2, REN, RETN, SCGB3A2, SELE, SELP, SELPLG, SERPINA12, SFTPD, SLAMF7, SOD2, SORT1, SPON1, SPON2, SPP1, SRC, STK4, TEK, TF, TFF3, TFPI, TGM2, THBS2, THPO, TIMP4, TNFRSF10A, TNFRSF10B, TNFRSF10C, TNFRSF11A, TNFRSF11B, TNFRSF13B, TNFRSF14, TNFRSF1A, TNFRSF1B, TNFSF13B, TREML2, TRRAP, VEGFD, VSIG2, XCL1
